Source: Rummagene, which extracts columns of genes from supplementary tables. Genes are given as human symbols even where the study used another organism, and not in the table's order.

Genes (704): SGF29, SBNO1, OBSCN, FLRT3, ZCCHC24, CTSA, IGSF9B, ATP5IF1, TRPS1, TMEM14A, KDM6A, SPRYD4, PKHD1, EVI5, DDT, COXFA4, RNMT, PMAIP1, THYN1, TMEM35B, IL22RA1, APAF1, TRIM33, SHROOM1, NDUFS3, MAP3K9, RABL2B, RPS25, CLIP2, ESCO1, HOXB4, DHRS4, CCND2, FGFR3, TNC, CCDC127, MDK, POLR2H, MYEOV, NOS1AP, RPS17, H2AC6, NOP10, ERH, ZBED6, CCDC167, C6orf47, ATP5PO, GSKIP, DOK4, CCDC9B, FAHD2B, GJB5, CAPN6, RALGPS2, CENPV, AGPAT5, MMD, LPAR5, SLC60A1, PIR, MRPL34, MRPS12, KEAP1, SLC39A10, POLI, EBNA1BP2, NDUFB4, COX17, ARID4A, SYT17, MAGOH, SOX15, MTRES1, MRPL20, DENND11, SSBP1, TPRN, ELFN2, RPS20, UGCG, SMC5, HIVEP1, TIMM10, MINDY2, KRT6A, SOX2, MRPL38, EXO5, ANAPC11, ENC1, STK4, NDUFAB1, MRPL46, LYST, DLL1, ZNF280C, HOXA7, UQCR10, LYPD3, CLIC4, ITGB6, RHOBTB2, PALMD, TGFBI, RRM2, PIH1D1, KRT17, TNFSF10, SPTBN5, DOP1A, MXD1, HMGCS1, PSMB8, SMPDL3B, EEA1, SHFL, PDCD6, GASK1B, PPIB, HDAC9, MRPL50, COL16A1, SOX9, OVCA2, PRDX1, NEIL1, COA3, CRABP2, RIDA, CALML3, PINX1, SACS, RPS26, H2BC5, TXN, CD9, ANTXR2, ATP10D, TET2, NTAN1, ZNG1F, GPRC5C, ARHGEF28, SELENOP, MIEN1, C12orf75, PCLAF, TIMM8B, ATP6V0D1, ATP5F1E, WHR1, DGKH, ANKRD11, RASSF6, FNDC3A, TNFAIP2, BTF3, RNF181, CISD3, EMG1, TOR2A, HAS3, ABCG2, DKK3, ELK3, MARCHF4, SWI5, UTRN, THBD, BCL7C, SCEL, P2RY11, XBP1, PRXL2A, SH2B3, GAS2L3, EMC6, BEND6, TMEM223, HLA-DQB1, DEMA1, SOD1, RHOG, TM2D3, KRT6B, ETS1, STYXL1, PPP4C, AFAP1L1, TTBK2, PRELID2, SOCS6, LYPD6B, SH2D5, U2AF1, TBC1D7, CCDC186, TMEM258, TIGD6, KMT2C, NHSL1, SPRY4, ELL2, COG3, MTCL2, BMPR1B, MRPS26, GRIN2C, MGST2, SEMA3F, TCTN2, CTF1, RPL37A, ASPHD2, ST3GAL1, KSR2, NCAN, FAM234A, NDUFA3, TAF10, KRT86, MYDGF, IDH3G, CASP14, EXOSC4, FAM185A, CNPY2, ARHGAP29, GJB3, AAMDC, SAP18, ZNF764, DPF2, EXPH5, LYPD1, C19orf53, HRK, HMGN2, MAP4K3, GLO1, THEM6, TEKTIP1, H4C3, GPNMB, SPRED1, POF1B, GBP2, UBA52, SYK, SRSF7, TMEM179B, COX6B1, PPCDC, ANKRD39, TPI1, ALDH3B1, TMEM54, CLEC2B, DYNLRB1, SLX4IP, CALR, KRT4, NDUFA2, AKR1C3, TRAPPC2L, NDUFB1, BOLA2B, MED18, ZNF516, C11orf71, ACTA2, REEP2, TAPBPL, TIMM23, TNFAIP8L2-SCNM1, MTHFD2, GBP6, C17orf58, TIGAR, FN1, P2RX4, CHLSN, PDE5A, AP1AR, ST6GALNAC5, KMT2D, INHBA, ABTB2, ZIC5, SNRPD3, CALB1, DYNLL1, SLC52A3, DUSP4, CTSD, LAMTOR5, KMO, TMEM208, PSAT1, TRIM56, ASF1B, ANKRD2, ZNF281, FGF2, GET1, MGA, UBA7, KLK10, PDE2A, CBR1, MARCKSL1, BIRC3, E2F3, RRM2B, MRPS22, BCL11A, FXYD3, SDR39U1, CDC14A, PHLDA1, DNAJC12, MISP, INSIG1, NFAT5, COPS9, UBL5, ZNF704, ONECUT2, SH3KBP1, EDAR, SPOCD1, NDUFS6, SLC7A11, HSPB1, ANKRD36, ECHS1, COX6C, RPS27A, LAMTOR4, GTF2A2, MAML2, MACF1, ORMDL2, OSBPL6, RANBP1, FSD1L, CYP24A1, CZIB, DGCR6, TRIM22, ZNF442, SGPL1, ZNHIT1, FANK1, WNK4, GBA1, AKAP6, ABHD14A, ALPP, ARLN, ZNRD2, BIN1, SCARA3, AHRR, CYP1A1, BSCL2, PTGES, IRAK2, ALDOC, UROS, KMT2A, BACH2, MR1, TPRG1L, KCND1, ATRAID, SACK1A, TXNDC17, SESN3, RAB26, TGFA, ZKSCAN8, CTH, TREX1, KRT14, SLC9A9, CREB3L2, STC2, SDHAF2, BAG3, FUNDC1, TAF9, CREB5, BORCS8, RUMY1, MICAL2, TOMM40, PFDN6, DOCK9, SLC43A2, KLLN, LBR, KRT16, PLXDC2, ATP5PB, ARL5B, PSMC5, CYC1, PIKFYVE, C1orf50, IFI44, ACSS2, PXK, OAS1, TRAPPC1, NDUFAF8, SNRPF, AMIGO2, BACH1, TET3, CSTB, IMPA2, MRPL51, TRPM2, DSE, KRT6C, AGMAT, KRT13, SVBP, IL31RA, RAB4A, DHRS4L2, SCD, SH3TC2, SPACA9, NDUFB3, TJP1, HPF1, SLC1A4, IGFN1, XDH, NPL, CRELD2, KRTCAP2, HMBS, RPL34, TMEM107, ZSWIM5, ADPRHL1, PALLD, ERMAP, EBP, HINT1, KDM7A, USE1, SQLE, OGT, CYB5D2, SRM, MAGEB2, PRCD, ZNF830, NPIPA5, BBLN, ETV5, ADM2, KIF17, CLCN5, GLB1L, CYP4F12, COX7B, PSMA3, ZDHHC11, SPATA13, WDR83OS, SYT16, ZBTB11, PYCR3, RFFL, AKR7A2, AGTRAP, MCM6, APLN, H2BC12, CALB2, SH3PXD2B, TTLL1, HMGCR, ABL2, DPCD, PTTG1, HSBP1L1, H2AC11, RAB32, HSPA2, DUSP6, NDUFAF5, CTSV, ATP5MC1, RABAC1, SLC25A27, SSH1, AGR2, TSPAN5, VLDLR, SRGAP1, SERF2, ALG5, KCNB2, RPL10, APPL1, MRPL39, FDFT1, BTBD6, PCBD1, SDSL, UBL7, ICAM3, BCKDK, TRIM2, PLPP1, MYL6, MRPL57, H4C9, NHS, ZBTB21, POLR2L, AASDHPPT, CFH, DDOST, VPS13A, IL6ST, PLBD1, BAIAP2L2, UBR4, TPRG1, PDIA4, SS18L2, TRIM8, RPS15A, LSM10, PAIP1, HNRNPAB, ERMARD, FAM229B, PITPNA, VPS29, PCOLCE2, MMP10, ATP6V0C, ZBTB18, PRKAR1B, RELCH, BLTP1, MMP12, VPS13C, NDUFA1, CEP120, CDK15, ZFHX3, NDUFAF3, ZFP1, FAM162A, ADIRF, CFI, CXCL16, GTF2H5, LOXL4, CISH, MB21D2, PPP5C, CHML, GNG10, NDUFB8, VSNL1, NMB, LSM7, SERF1A, CASP1, RASGRF1, EPB41L2, MRPS21, ETV4, B3GALT4, NAGPA, ERGIC3, CASP6, GBP5, OST4, SLC38A1, SSBP2, GON7, EDF1, SERTAD4, TM7SF2, MYBL1, CKLF, PLCB4, NDUFB2, SNRPD2, TMEM270, IFIT2, NEURL1, FIS1, PFKFB2, KRT5, UQCRQ, JPT1, TRIAP1, XYLT1, MSRB2, PLSCR1, BOD1L1, TRIML2, CHCHD2, RNASEK, ITPR1, MRPL27, SERPINF1, AEN, CENPM, EPAS1, PPP1R14B, BMP7, MMP13, BTN3A3, MMP1, CCDC92, VWA1, RIMS2, AOC2, IL1RN, DRAP1, ANKRD37, COMMD6, CTSB, OSBP2, REL, TK1, KIAA0586, NME1, ALDH3A1, EBLN2, KCNAB3, USP46, SLC25A10, PHLDB2, MRPL53, KLK5, SERPINB7, SCNM1, SLC35B1, KIAA0513, GADD45GIP1, ATP2C2, AMZ2, ATP5ME, GJA1, HBEGF, CATSPER1, NDUFS5, IFI6, POLR2F, GGT1, SWSAP1, MIDEAS, NDUFV2, ACP5, NDUFA6, LAGE3, IL32, ISG20, ZBTB10, STON1, ARHGEF12, MC1R, NAALADL2, MTF1, MRPS34, ATP5MK, KRT80, MRPL17, EFS, ADPGK, MTMR6, MAP2K2, KNL1, RPP25L, GGT6, MATN2, DLC1, ALKBH7, HINT2, IL1A, MAN1B1, PSMB4, FAM107B, ADRB2, NUTF2, NDUFB11, TAB3, SMARCD3, FST
Column: CAS-108-2503-s003.xlsx-Sheet1-Table_S1_All_identified_transcripts_in_Pol_ι_down-regulation_KYSE-150_cells
Caption: KYSE‐150 cells. A total of 718 genes were identified to be differentially expressed (Table **S1**)  Table S1. All identified transcripts in Pol ι downregulation KYSE‐150 cells  Click here for additional data file

Genes (12): ONECUT2, MIEN1, EPAS1, HSPB1, STC2, SEMA3F, CLIC4, HBEGF, FGF2, CXCL16, ETS1, MDK
Column: CAS-108-2503-s004.xlsx-Sheet1-Table_S2_Primers_for_qRT-PCR_analysis
Caption: with β‐actin mRNA level as an internal control. The primers are listed in Table **S2**  Table S2. Primers for quantitative RT‐PCR analysis  Click here for additional data file

Paper: PMC5715348
